Paper: PMC12620476
Source: Rummagene, which extracts columns of genes from supplementary tables. Genes are given as human symbols even where the study used another organism, and not in the table's order.

Column: fcvm-12-1652467.nxml-Table_2-Gene_symbol
Genes (6): C1orf105, CHGB, CSRP3, DHRS9, FCER1G, PDE8B
